Paper: PMC6241042
Gene lists read by software from the paper's tables and supplementary files (Rummagene). Names were converted to human gene symbols, whatever the organism studied; row order is not kept.

Column: 12929_2018_Article_484.nxml--EGFR_ligand
Genes (5): AREG, BTC, EGF, EPGN, EREG
